Paper: PMC9838753
Gene lists read by software from the paper's tables and supplementary files (Rummagene). Names were converted to human gene symbols, whatever the organism studied; row order is not kept.

Column: SRT-29-e13244.nxml--Unnamed_0
Genes (17): ASIP COL1A1 ESR2 FBLN5 GPX1 HAS3 IRF4 LEP LEPR MC1R MMP1 MMP2 OCA2 SOD2 TNFRSF1B VEGFA VEGFC
